Gene lists read by software from the paper's tables and supplementary files (Rummagene). Names were converted to human gene symbols, whatever the organism studied; row order is not kept.

Genes (9): CDKN1A, TTC33, CENPA, CTTN, HDAC1, TSC22D1, RGS16, NPR3, CHAC1
Column: NIHMS446801-supplement-2.xlsx-6_Innate_immune_related-Unnamed_1

Genes (30): ARL5B, HDAC1, TNFAIP3, ANXA7, VAV3, CCND1, FTH1, TSC22D1, TSPYL1, SSR1, CMTM6, NFE2L2, TTC33, PRDM4, ADAM9, NPR3, E2F7, CTTN, FOXN2, LITAF, SLC16A6, MAP3K3, BIRC3, MAP3K8, SNAPC1, CDKN1A, DYRK1A, PTGES, GRINA, H2AX
Column: NIHMS446801-supplement-2.xlsx-6_Innate_immune_related-Unnamed_2

Genes (7): UGCG, CHAC1, CTTN, TTC33, LRP1, CCND1, CDKN1A
Column: NIHMS446801-supplement-2.xlsx-6_Innate_immune_related-Unnamed_3

Paper: PMC3622153
